Paper: PMC11987936
Source: Rummagene, which extracts columns of genes from supplementary tables. Genes are given as human symbols even where the study used another organism, and not in the table's order.

Column: cells-14-00490.nxml-Table_A1-Cytokine
Genes (5): CCL8, CXCL11, CCL7, CCL13, CX3CL1

Column: cells-14-00490.nxml-Table_A4-Gene
Genes (6): CXCL11, CCR2, CCR5, CCL5, CXCL10, CX3CR1

Column: cells-14-00490.nxml-Table_1-Cytokine; cells-14-00490.nxml-Table_9-Cytokine
Genes (23): CCL21, CXCL12, CCL19, CCL13, CXCL5, CCL20, CCL11, CX3CL1, CCL3, CCL8, CCL5, CCL4, CXCL13, CXCL1, XCL1, CXCL2, CXCL11, CCL7, CXCL9, CCL17, CCL2, CXCL6, CXCL10

Column: cells-14-00490.nxml-Table_2-Cytokine
Genes (20): CCL11, CXCL6, CCL21, CXCL10, CCL4, CXCL12, CCL3, CX3CL1, CXCL1, CCL7, CXCL13, CCL19, CCL13, CCL20, CXCL5, CCL8, CCL17, CXCL11, CXCL9, CCL2
